Paper: PMC9305163
Gene lists read by software from the paper's tables and supplementary files (Rummagene). Names were converted to human gene symbols, whatever the organism studied; row order is not kept.

Column: MDS-37-874-s001.docx-0-Gene
Caption: inheritance and parental consanguinity, which yielded a list of candidate genomic regions (Supporting Information **Appendix**)  Appendix S1. Supporting Information  Click here for additional data file
Genes (24): GNAL, EIF2AK2, KCTD17, TOR1A, VAC14, ATP1A3, VPS16, ADCY5, PRKRA, GNAO1, TAF1, PNKD, TH, KMT2B, GNB1, ANO3, THAP1, HPCA, SGCE, SLC2A1, VPS41, GCH1, PRRT2, TUBB4A
